Source: Rummagene, which extracts columns of genes from supplementary tables. Genes are given as human symbols even where the study used another organism, and not in the table's order.

Genes (8): ESR1, PGR, FOXA1, TP63, PAX1, KRT14, RUNX1, KRT7
Column: v1.xml-Table_6-Differentiation_markers

Genes (5): KRT72, KRT19, RUNX1, TP63, KRT14
Column: v1.xml-Table_7-Feature

Genes (20): KRT13, ISL1, HOXA13, KRT14, KRT7, KRT10, ACTA2, AR, KRT8, FOXA1, KRT72, ESR1, KRT17, PGR, PAX2, KRT19, HOXA11, RUNX1, BMP4, TP63
Column: v1.xml-Table_8-Protein

Paper: PMC6234064
